Paper: PMC7725676
Source: Rummagene, which extracts columns of genes from supplementary tables. Genes are given as human symbols even where the study used another organism, and not in the table's order.

Column: mmc1.docx-0-Supplementary_Table_1_Primers_used_for_quantitative_PCR
Caption: Multimedia component 1
Genes (19): CANX, CAT, CLPP, GAPDH, GLRX, GSTA1, GSTA2, HSP90B1, HSPA9, HSPD1, LONP1, NFE2L2, SESN3, SOD1, SOD2, TMEM65, TOMM22, TOMM40, YME1L1
